Paper: PMC7815130
Source: Rummagene, which extracts columns of genes from supplementary tables. Genes are given as human symbols even where the study used another organism, and not in the table's order.

Column: pone.0245523.s001.xlsx-Fig_2B-Peak_PF_angle; pone.0245523.s001.xlsx-Fig_2B-Peak_PF_angular_velocity; pone.0245523.s001.xlsx-Table_2-Peak_PF_angle_R; pone.0245523.s001.xlsx-Fig_4-Unnamed_0
Caption: Dataset.(XLSX)  Click here for additional data file
Genes (16): FAU, RPS13, RPS15, RPS16, RPS17, RPS18, RPS19, RPS20, RPS21, RPS23, RPS24, RPS25, RPS26, RPS27, RPS28, RPS29
